Gene lists read by software from the paper's tables and supplementary files (Rummagene). Names were converted to human gene symbols, whatever the organism studied; row order is not kept.

Genes (6): MARCHF7, TRAF6, NEDD4, MARCHF5, TRIM37, SYVN1
Column: ijms-22-11912.nxml--Target
Caption: acts as an upstream regulator of E3 ubiquitin ligase, co-regulating autophagy with ubiquitin ligase (**Table 1**)  MiRNAs and E3 ligases involved in autophagyMARCH5MARCH7TRIM37SYVN1TRAF6NEDD4Mir-138-5P

Paper: PMC8585084
